Paper: PMC11300572 (part 2 of 3)
Gene lists read by software from the paper's tables and supplementary files (Rummagene). Names were converted to human gene symbols, whatever the organism studied; row order is not kept.

Column: 401_2024_2775_MOESM2_ESM.xlsx-Microglia_Clusters-Comparison_AsymAD_Clusters_against_reported_DAM_or_equivalent_clusters
Genes (2131): A1BG, A2M, ABCA1, ABCB4, ABCC4, ABCC5, ABCD4, ABCE1, ABCG1, ABCG2, ABHD1, ABHD2, ABHD3, ABI1, ABI2, ABI3, ABL2, ABRACL, ACAA2, ACADVL, ACAP2, ACE, ACER3, ACSL1, ACSL3, ACTR2, ACTR3, ACY3, ADAM17, ADAM9, ADAP2, ADAR, ADAT1, ADCY7, ADGRE2, ADISSP, ADK, ADORA3, ADPGK, ADRB2, AFF1, AFF3, AFF4, AFTPH, AGO2, AGO3, AGR2, AHCYL1, AHDC1, AIDA, AIF1, AIG1, AKAP13, AKAP8, AKIRIN2, AKR1B1, ALAS1, ALCAM, ALDH2, ALDOA, ALKBH7, ALOX5AP, AMBRA1, AMDHD2, AMPD3, ANAPC11, ANAPC16, ANKLE2, ANKRD10, ANKRD22, ANKRD42, ANKRD44, ANOS1, ANP32A, ANXA2, ANXA5, AOAH, AP1B1, AP1G2, AP1M1, AP1S2, AP2B1, AP2S1, APBB1IP, APH1B, APLP2, APOC1, APOC2, APOE, APOO, APPL1, APPL2, APRT, ARAP1, ARF4, ARF6, ARFGAP2, ARFIP1, ARGLU1, ARHGAP12, ARHGAP21, ARHGAP22, ARHGAP24, ARHGAP27, ARHGAP31, ARHGAP4, ARHGDIB, ARHGEF10L, ARHGEF40, ARHGEF6, ARHGEF7, ARID1A, ARID3A, ARID4B, ARID5A, ARID5B, ARIH1, ARL2, ARL6IP5, ARLN, ARMCX3, ARPC3, ARPC4, ARPC5, ARRB2, ARRDC2, ARRDC3, ARSG, ASAH1, ASAP1, ASB8, ASCC2, ASH1L, ATF3, ATF4, ATF6, ATF6B, ATF7IP, ATG101, ATG16L2, ATG7, ATM, ATOX1, ATP13A3, ATP1B1, ATP1B3, ATP2C1, ATP5F1E, ATP5MC2, ATP5MG, ATP6AP1, ATP6AP2, ATP6V0A1, ATP6V0D1, ATP6V0E1, ATP6V1B2, ATP6V1D, ATP6V1F, ATP8B4, ATRX, ATXN2, ATXN2L, ATXN3, AXL, AZIN1, B2M, B3GNT5, B4GALT1, B4GALT4, B4GALT5, BAIAP2, BAIAP2L1, BANF1, BASP1, BAZ1A, BAZ2B, BCAP31, BCL2, BCL2A1, BCL2L1, BCL6, BCLAF1, BCO2, BEND7, BEST1, BHLHE40, BHLHE41, BICD1, BID, BIN1, BIN2, BLNK, BLOC1S1, BLOC1S2, BLVRB, BMPR2, BNC2, BOD1L1, BPTF, BRCA1, BRD2, BRD3, BRI3, BRK1, BROX, BST2, BTF3, BTG1, BTG2, BTG3, BTN3A2, BZW1, C12orf75, C19orf53, C1QA, C1QB, C1QC, C1orf162, C1orf216, C1orf54, C1orf56, C2, C3, C3AR1, C5AR1, C5AR2, C5orf15, C6orf62, CAB39, CACNA1A, CACNB4, CACUL1, CACYBP, CADM1, CALM1, CALM3, CAMK2D, CAPG, CAPZB, CARD16, CARD8, CARD9, CASP1, CASP4, CAST, CBFA2T2, CBFB, CBR4, CC2D1A, CCBE1, CCDC124, CCDC144A, CCDC40, CCDC50, CCDC66, CCDC88A, CCDC88B, CCL2, CCL3, CCL3L3, CCL4L2, CCL8, CCND1, CCNH, CCNI, CCNL1, CCNL2, CCR1, CCRL2, CCS, CD14, CD151, CD163, CD164, CD180, CD276, CD2AP, CD300A, CD302, CD33, CD36, CD37, CD4, CD44, CD46, CD47, CD48, CD53, CD55, CD58, CD59, CD63, CD68, CD69, CD74, CD81, CD83, CD84, CD86, CD9, CD99, CDC16, CDC42BPB, CDC42SE1, CDK10, CDK11A, CDK2AP2, CDK5RAP3, CDK6, CDKN1A, CDS2, CEBPA, CEBPB, CEBPD, CENPC, CEP170, CEPT1, CFAP68, CFD, CFL1, CFLAR, CGGBP1, CH25H, CHCHD10, CHCHD2, CHD1, CHD6, CHD7, CHD9, CHFR, CHI3L1, CHI3L2, CHIT1, CHKA, CHMP1B, CHMP4B, CHMP5, CHST12, CHSY1, CHSY3, CIITA, CIMAP1B, CIRBP, CISD3, CITED2, CITED4, CKB, CLEC2B, CLEC2D, CLEC7A, CLEC9A, CLIC1, CLIC4, CLIP1, CLK1, CLK4, CLN8, CMC2, CMIP, CMPK2, CMTM6, CMTM7, CMTR2, CMYA5, CNOT2, CNPY3, COL9A2, COLEC12, COMMD6, COMT, COPRS, CORO1A, COTL1, COX17, COX4I1, COX5A, COX5B, COX6A1, COX6B1, COX6C, COX7A2, COX7B, COX7C, COX8A, COXFA4, COXFA4L3, CPED1, CPM, CPQ, CPVL, CRCP, CREG1, CRELD2, CREM, CRTAP, CRYBB1, CRYZL1, CSF1, CSF1R, CSF2RA, CSF3R, CSGALNACT1, CSNK1A1, CSNK1D, CSRNP1, CST3, CSTA, CSTB, CSTF3, CTDSP1, CTNND1, CTSA, CTSB, CTSC, CTSD, CTSH, CTSL, CTSS, CTSZ, CTTNBP2, CTTNBP2NL, CUEDC1, CX3CR1, CXADR, CXCL10, CXCL14, CXCL16, CXCL8, CXCR4, CYBA, CYBB, CYCS, CYLD, CYP20A1, CYSLTR1, CYSTM1, CYTH1, CYTH3, CYTH4, CYTL1, DAAM1, DAB2, DAD1, DAGLB, DAZAP2, DBI, DCTPP1, DDAH2, DDIT3, DDIT4, DDOST, DDX17, DDX19A, DDX21, DDX24, DDX3X, DDX46, DDX5, DDX51, DDX60L, DEGS1, DENND2D, DENND4C, DENND5A, DEPTOR, DGKA, DGKZ, DHRS3, DHRS7, DHRS9, DHX36, DIAPH2, DIP2A, DIP2B, DIP2C, DISP1, DISP2, DLGAP4, DMXL2, DNAJA1, DNAJB1, DNAJC10, DNASE1, DNASE2, DNM1L, DNMT3A, DNPH1, DOCK10, DOCK11, DOCK4, DOCK5, DOCK7, DOCK8, DPF2, DPYD, DPYSL2, DRAXIN, DSCAM, DTNA, DTX2, DTX3L, DUSP1, DUSP18, DUSP23, DUSP6, DYNLL1, DYNLT1, E2F3, EBI3, ECHDC2, ECHS1, EDN1, EEF1B2, EEF1D, EEPD1, EGFL7, EGR1, EGR3, EHD4, EID1, EIF1, EIF1B, EIF2AK2, EIF3A, EIF3E, EIF3F, EIF3H, EIF3K, EIF3L, EIF4A1, EIF4A2, EIF4A3, EIF4E, EIF4EBP1, EIF5, EIF5A, ELAVL4, ELF1, ELF2, ELK3, ELL2, ELMO1, ELMOD3, ELOVL5, EMB, EMID1, EML4, EMP3, ENC1, ENG, ENO1, ENPP1, ENTPD1, EP300, EPC1, EPM2AIP1, EPSTI1, ERAP2, ERCC1, ERP29, ERV3-1, ETF1, ETNK1, ETS2, ETV6, EVI2A, EVL, F13A1, F2R, FAAP24, FABP3, FABP5, FAM107B, FAM133B, FAM13A, FAM149A, FAM184B, FAM20C, FAM50A, FAM53C, FARP1, FAU, FBXL15, FBXL2, FBXL5, FBXO11, FCER1G, FCGBP, FCGR1A, FCGR2B, FCGR3A, FCGRT, FCHSD2, FERMT2, FERMT3, FEZ2, FFAR4, FGD2, FGD4, FGF20, FGL2, FHL3, FHOD1, FILIP1L, FIS1, FKBP1A, FKBP2, FKBP4, FKBP5, FLCN, FLI1, FLT1, FMN1, FMNL1, FMNL2, FMNL3, FNBP1L, FNDC3B, FNIP1, FNIP2, FOLR2, FOS, FOSB, FOXN3, FOXP1, FPR1, FRMD4A, FRMD4B, FSCN1, FTH1, FUBP1, FUOM, FUS, FXYD5, FZD2, G0S2, GAB2, GAB3, GABARAPL1, GABARAPL2, GADD45B, GADD45G, GADD45GIP1, GAK, GAL3ST4, GALE, GALNT1, GALNT10, GAN, GAS6, GAS7, GATAD1, GATM, GBP2, GCA, GCH1, GCNT2, GGA1, GGNBP2, GGT7, GIMAP1, GIMAP2, GIMAP4, GIMAP5, GIMAP6, GIMAP7, GIMAP8, GJC1, GK, GLA, GLB1L2, GLDN, GLG1, GLIPR1, GLRX, GLS, GLUL, GM2A, GMFB, GMFG, GNA12, GNA13, GNA15, GNAI2, GNAS, GNB1, GNB4, GNG5, GNPDA1, GOLGA4, GOLGB1, GOLIM4, GPATCH8, GPBAR1, GPBP1, GPCPD1, GPD2, GPM6A, GPM6B, GPN2, GPN3, GPNMB, GPR137B, GPR155, GPR183, GPR34, GPR82, GPR85, GPRC5C, GPSM3, GPX1, GPX4, GRAMD1A, GRB2, GREM1, GRHL1, GRID2, GRINA, GRN, GSAP, GSTM2, GSTM3, GSTO1, GSTP1, GTF2B, GTF2H5, GTF2I, GTF2IRD1, GTF3A, GUK1, GYPC, HAMP, HAVCR2, HBA2, HBEGF, HCK, HCST, HDDC3, HECTD1, HELZ, HELZ2, HEMK1, HERC5, HERC6, HEXA, HEXB, HHEX, HIF1A, HIGD2A, HILPDA, HINT1, HIVEP1, HIVEP2, HIVEP3, HLA-A, HLA-B, HLA-C, HLA-DMA, HLA-DMB, HLA-DPA1, HLA-DPB1, HLA-DQA1, HLA-DQA2, HLA-DQB1, HLA-DQB2, HLA-DRA, HLA-DRB1, HLA-E, HLA-G, HLX, HM13, HMG20A, HMGA1, HMGB1, HMGCL, HMGCS1, HMOX1, HNRNPA0, HNRNPA1, HNRNPA2B1, HNRNPC, HNRNPDL, HNRNPH1, HNRNPM, HOMER1, HOOK2, HP1BP3, HPCAL1, HPGDS, HPS4, HPSE, HRH1, HRH2, HS3ST1, HSBP1, HSD17B11, HSD17B14, HSD17B7, HSP90AB1, HSP90B1, HSPA1A, HSPA1B, HSPA4L, HSPA5, HSPA8, HSPB1, HSPD1, HTRA1, IAH1, ICAM1, ID2, IDH2, IDI1, IER2, IER3, IER5L, IFFO1, IFI16, IFI27, IFI27L2, IFI30, IFI35, IFI44, IFI44L, IFI6, IFIT1, IFIT2, IFIT3, IFIT5, IFITM1, IFITM2, IFITM3, IFNGR1, IFNGR2, IFRD1, IFT74, IGF1, IGSF10, IGSF21, IGSF6, IKBKB, IKBKE, IKZF1, IL10RA, IL13RA1, IL16, IL18, IL18BP, IL1B, IL1RAP, IL3RA, IL4I1, IL4R, IL6R, IL6ST, INPP5D, INTS6, IPCEF1, IQGAP1, IQGAP2, IRAK2, IRAK3, IRF1, IRF2, IRF2BP2, IRF5, IRF7, IRF8, IRF9, ISCU, ISG15, ITGA5, ITGA9, ITGAM, ITGAV, ITGAX, ITGB1, ITGB2, ITGB7, ITIH5, ITM2B, ITM2C, ITPR2, ITPRIP, IVD, IVNS1ABP, JAG1, JDP2, JMJD1C, JMJD6, JUN, JUNB, JUND, KANK2, KCNJ2, KCNJ3, KCNJ5, KCNK6, KCNMA1, KCNMB1, KCTD12, KDM5A, KDM6B, KDM7A, KIF1B, KIF1C, KIF20B, KLF10, KLF2, KLF3, KLF6, KLF7, KLF9, KLHDC2, KLHDC8B, KLHL5, KLHL6, KMT2A, KMT2E, KPNA6, KREMEN1, KRR1, KRTCAP2, LACTB, LAGE3, LAIR1, LAIR2, LAMP1, LAMTOR1, LAMTOR2, LAMTOR5, LAP3, LAPTM4A, LAPTM5, LARGE1, LARP7, LCMT2, LCP2, LDHA, LDHB, LDLR, LEPROT, LGALS1, LGALS3, LGALS3BP, LGMN, LILRA2, LILRA4, LILRB4, LIMD2, LINGO1, LIPA, LITAF, LMBRD1, LMNA, LMO4, LONP2, LONRF1, LOXL3, LPAR5, LPAR6, LPCAT2, LPIN2, LPL, LRRC25, LRRC39, LRRC4, LRRC8C, LSM2, LSM3, LSM4, LSM7, LSP1, LST1, LTA4H, LTC4S, LUC7L3, LUZP1, LY6E, LY86, LY96, LYL1, LYN, LYRM4, LYSET, LYST, LYVE1, LYZ, MACF1, MAF, MAFB, MAFF, MAGT1, MAMDC2, MAML1, MAML3, MAN1A1, MAN2C1, MANF, MAP1LC3A, MAP2K1, MAP2K3, MAP3K2, MAP3K8, MAP4K3, MAP4K4, MARCKS, MAT2A, MATK, MAVS, MB21D2, MBD4, MBNL1, MCF2L2, MCL1, MDH1, MDH2, MDM4, ME2, MED12L, MEF2A, MEF2C, MEMO1, MERTK, MFSD1, MFSD11, MFSD12, MGAT1, MGAT4A, MGLL, MGRN1, MGST3, MIA3, MIDN, MIF, MILR1, MIOS, MIS18BP1, MITF, MKNK1, MLEC, MLKL, MLX, MMP2, MMRN1, MMS22L, MNDA, MOB1B, MOB3C, MPC2, MPDZ, MPEG1, MPHOSPH8, MPP1, MPV17L, MPZL1, MRC1, MRC2, MRPL12, MRPL17, MRPL18, MRPL23, MRPL34, MRPL41, MRPL42, MRPL51, MRPL52, MRPS34, MS4A4A, MS4A6A, MS4A7, MSI2, MSLN, MSR1, MSRB2, MT1E, MT1F, MT1X, MT2A, MTDH, MTF2, MTHFR, MTMR14, MTMR9, MTO1, MTSS1, MTUS1, MUS81, MX1, MX2, MYADM, MYC, MYCBP2, MYDGF, MYL12A, MYL12B, MYL6, MYO1E, MYO1F, MYO9B, N4BP2L2, NAA20, NAA38, NAALADL2, NAB2, NABP1, NACA, NACA2, NAGA, NAGK, NAGLU, NAIP, NAMPT, NAP1L1, NASP, NAV2, NAV3, NBL1, NCF1, NCF4, NCK1, NCK2, NCKAP1L, NCKAP5, NCOA3, NCOA4, NCOA7, NCSTN, NDFIP1, NDRG2, NDUFA1, NDUFA11, NDUFA13, NDUFA3, NDUFA8, NDUFAF2, NDUFB1, NDUFB10, NDUFB11, NDUFB2, NDUFB3, NDUFB4, NDUFB7, NDUFB8, NDUFC1, NDUFS5, NDUFS6, NDUFS7, NDUFS8, NEDD8, NEDD9, NEK6, NENF, NEU1, NF1, NFAT5, NFATC1, NFE2L2, NFIC, NFKB1, NFKBIA, NFKBID, NFKBIZ, NHLRC3, NHP2, NHSL1, NHSL2, NIFK, NINJ1, NISCH, NKTR, NLRP3, NME1, NME2, NME3, NMI, NMNAT1, NMRK1, NOP10, NOTCH2, NPC1, NPC2, NPFFR1, NPL, NPM1, NPW, NR3C1, NR4A1, NR4A2, NR4A3, NRIP1, NRP1, NRP2, NRROS, NSD1, NSL1, NT5C, NUCKS1, NUDC, NUDT14, NUDT3, NUP107, NUP214, NUPR1, NUTF2, OAS1, OAS2, OAS3, OAZ1, OCIAD1, OFD1, OGFRL1, OGT, OLFML3, OLR1, OOEP, OPA3, ORAI2, ORMDL1, OSBPL11, OSBPL8, OSM, OST4, OTUD1, P2RX4, P2RX7, P2RY12, P2RY13, P2RY6, P3H1, PABPC1, PABPN1, PACS1, PADI2, PAFAH1B1, PAG1, PAK1, PALD1, PAN3, PANX1, PAPOLG, PAQR8, PARK7, PARP14, PARP9, PARVB, PARVG, PCBD1, PCDH12, PCED1B, PCF11, PCLO, PCMTD1, PCSK7, PDCD6, PDCD6IP, PDE3B, PDE4B, PDE4DIP, PDE8A, PDGFA, PDGFB, PDGFC, PDIA4, PDK4, PDLIM2, PDPN, PDXK, PEAK1, PEBP1, PELI1, PEPD, PER1, PET100, PEX26, PFDN5, PFKFB3, PFN1, PGM2, PHACTR1, PHB1, PHF14, PHF20, PHF3, PHIP, PHPT1, PI4K2A, PICALM, PIGBOS1, PIH1D1, PIK3AP1, PIK3IP1, PIK3R1, PIK3R5, PILRA, PILRB, PIM3, PIN4, PISD, PITPNB, PJA2, PKM, PKN2, PLA2G4A, PLA2G7, PLAC8, PLAT, PLAU, PLAUR, PLCB2, PLCG2, PLCL1, PLD3, PLD4, PLEK, PLEKHA7, PLEKHD1, PLEKHF2, PLEKHO1, PLEKHO2, PLIN2, PLK3, PLSCR1, PLTP, PLVAP, PLXDC1, PLXDC2, PLXNA2, PLXND1, PMEPA1, PNISR, PNN, PNP, PNPT1, PNRC1, POLD4, POLE4, POLR2A, POLR2J, POLR2J2, POLR2J3, POLR2L, POMGNT1, POMP, POR, POTEE, POU2F2, PPA1, PPARD, PPARG, PPDPF, PPIA, PPIG, PPM1B, PPM1K, PPM1M, PPP1R10, PPP1R14B, PPP1R18, PPP1R3E, PRCP, PRDM1, PRDX1, PRDX5, PRDX6, PRELID1, PREX1, PRKAA1, PRKAG2, PRKCA, PRKCD, PRKCE, PRKCH, PRMT1, PRMT2, PRNP, PRP4K, PRPF38B, PRPF40B, PRRG4, PSEN1, PSIP1, PSMA7, PSMB3, PSMB8, PSMB9, PSMD8, PSME1, PSME2, PSME4, PSTPIP2, PTAFR, PTCRA, PTEN, PTGER4, PTGS1, PTGS2, PTMA, PTMS, PTPN1, PTPN14, PTPN2, PTPN6, PTPRC, PTPRE, PTPRG, PTPRJ, PTTG1IP, PUF60, PUS1, PYCARD, QKI, QPRT, RAB13, RAB1A, RAB20, RAB31, RAB32, RAB39A, RAB3IL1, RAB42, RAB5A, RAB8B, RABAC1, RABEP1, RABGAP1L, RAC1, RAC2, RACK1, RAF1, RALGAPA1, RALGAPA2, RAMP1, RANBP1, RANBP9, RAP1B, RAP2B, RAPGEF1, RAPGEF2, RAPGEF6, RASAL3, RASGEF1B, RASGRP3, RASSF3, RASSF4, RASSF5, RB1, RBFOX3, RBM12, RBM19, RBM23, RBM3, RBM39, RBM47, RBM5, RBM6, RBMX, RBX1, RCBTB2, RCSD1, RDH11, REEP4, REL, RELB, RERE, REST, RGCC, RGL1, RGS1, RGS10, RGS12, RGS16, RGS18, RGS19, RHEB, RHOA, RHOB, RHOC, RHOG, RHOH, RHOQ, RHOT2, RICTOR, RILPL2, RIN2, RIN3, RNASE1, RNASE6, RNASEK, RNASET2, RNF13, RNF130, RNF144B, RNF145, RNF149, RNF19A, RNF213, ROCK1, ROCK2, ROMO1, RPAP2, RPF2, RPL10, RPL10A, RPL10L, RPL11, RPL12, RPL13, RPL13A, RPL14, RPL15, RPL17, RPL18, RPL18A, RPL19, RPL21, RPL22, RPL23, RPL23A, RPL24, RPL26, RPL27, RPL27A, RPL28, RPL29, RPL30, RPL31, RPL32, RPL34, RPL35, RPL35A, RPL36, RPL36A, RPL36AL, RPL37, RPL37A, RPL38, RPL39, RPL4, RPL41, RPL5, RPL6, RPL7, RPL7A, RPL8, RPL9, RPLP0, RPLP1, RPLP2, RPN2, RPS10, RPS11, RPS12, RPS13, RPS14, RPS15, RPS15A, RPS16, RPS17, RPS18, RPS19, RPS2, RPS20, RPS21, RPS23, RPS24, RPS25, RPS26, RPS27, RPS27A, RPS27L, RPS28, RPS29, RPS3, RPS3A, RPS4X, RPS4Y1, RPS5, RPS6, RPS6KA5, RPS7, RPS8, RPS9, RPSA, RRAGD, RSAD2, RSBN1L, RSPH3, RSRC2, RSRP1, RTCB, RTN4, RTTN, RUNDC1, RUNX1, RWDD1, RYR1, S100A1, S100A11, S100A13, S100A6, S100A8, S100A9, S100Z, S1PR3, SAG, SALL1, SAMD12, SAMD4A, SAMD4B, SAMD9, SAMD9L, SAMHD1, SAMSN1, SAR1A, SARAF, SAT1, SBDS, SBF2, SCAF11, SCAMP2, SCARB2, SCARF1, SCIMP, SCIN, SCNN1A, SCPEP1, SDC2, SDCBP, SDCCAG8, SDF2L1, SDSL, SEC61B, SEC61G, SEH1L, SEL1L, SELENBP1, SELPLG, SEMA4D, SEMA7A, SENP5, SENP6, SENP8, SERBP1, SERF2, SERINC1, SERINC5, SERPINA1, SERPINB6, SERPINB9, SERPINF1, SERPING1, SERTAD1, SERTAD3, SESN3, SETD2, SETDB2, SETX, SF1, SF3B1, SF3B5, SFMBT2, SFPQ, SFXN3, SGK1, SH2B3, SH3BGRL, SH3BGRL3, SH3BP2, SH3GLB1, SH3PXD2A, SH3RF1, SH3TC1, SHISA5, SHOC2, SIDT2, SIGLEC1, SIGLEC10, SIGLEC15, SIGLEC9, SIK3, SIPA1, SIPA1L2, SIRAL2, SIRPA, SKIL, SKP1, SLC11A1, SLC11A2, SLC15A2, SLC15A3, SLC16A3, SLC18B1, SLC1A3, SLC20A1, SLC25A25, SLC25A3, SLC25A33, SLC25A5, SLC25A6, SLC26A11, SLC26A2, SLC29A3, SLC2A3, SLC30A1, SLC30A7, SLC31A2, SLC35E3, SLC35F6, SLC38A2, SLC39A1, SLC3A2, SLC40A1, SLC43A2, SLC44A2, SLC4A7, SLC50A1, SLC51A, SLC67A1, SLC7A5, SLC7A8, SLC8A1, SLC9A9, SLCO2B1, SLIRP, SMAD3, SMAP2, SMARCC2, SMCO4, SMDT1, SMPDL3A, SMS, SMURF1, SMURF2, SMYD4, SNAP23, SNCA, SNRPC, SNRPD2, SNRPF, SNX13, SNX14, SNX18, SNX24, SNX29, SNX3, SNX30, SNX9, SOAT1, SOCS3, SOCS6, SOD1, SOD2, SON, SOX6, SP100, SP110, SPAG9, SPATA2L, SPATS2, SPATS2L, SPCS1, SPECC1, SPEN, SPG11, SPG7, SPHK1, SPI1, SPINT2, SPIRE1, SPNS2, SPNS3, SPP1, SPPL2A, SPRED1, SPRY1, SPRY2, SPSB3, SPTLC2, SQSTM1, SRC, SRGAP1, SRGAP2B, SRGAP3, SRGN, SRI, SRM, SRP14, SRRM1, SRRM2, SRSF2, SRSF3, SRSF5, SRSF6, SRSF7, SSBP2, SSR1, SSR4, SSTR2, ST13, ST3GAL1, ST6GAL1, STAB1, STAG2, STAG3, STAMBPL1, STARD13, STAT1, STAT2, STAT3, STAT6, STK10, STK17A, STK17B, STK38L, STK4, STK40, STX11, STX4, SUCNR1, SUMF2, SUMO2, SUMO3, SUSD1, SUSD3, SUSD6, SWAP70, SYAP1, SYK, SYNGR2, SYT17, SYT6, SYTL3, SYTL4, TACC1, TAF7, TAF8, TAL1, TALDO1, TANC2, TANK, TAP1, TAX1BP1, TAX1BP3, TBC1D16, TBC1D22A, TBC1D9, TBCA, TBCB, TBXAS1, TCF25, TCF4, TCIRG1, TECR, TET2, TFEC, TGFB1, TGFBR1, TGFBR2, TGIF1, TGOLN2, THEMIS2, THUMPD1, TIAM1, TIFA, TIGD4, TIMP1, TIMP2, TIPE2, TIPE3, TIPIN, TLCD2, TLE4, TLN1, TLN2, TLR1, TLR10, TLR2, TLR4, TLR6, TM6SF1, TM9SF2, TM9SF4, TMA7, TMBIM6, TMEM107, TMEM117, TMEM119, TMEM123, TMEM131L, TMEM144, TMEM147, TMEM14C, TMEM150A, TMEM150B, TMEM154, TMEM156, TMEM160, TMEM165, TMEM176A, TMEM176B, TMEM179B, TMEM192, TMEM219, TMEM230, TMEM236, TMEM256, TMEM258, TMEM263, TMEM39A, TMEM50B, TMEM51, TMEM52B, TMEM59, TMEM63A, TMEM70, TMEM80, TMEM86A, TMIGD2, TMIGD3, TMPO, TMSB10, TMSB4X, TMT1A, TMUB2, TMX1, TNF, TNFAIP2, TNFAIP3, TNFRSF10B, TNFRSF10D, TNFRSF12A, TNFRSF13C, TNFRSF1A, TNFRSF1B, TNFRSF21, TNFRSF25, TNFSF10, TNFSF12, TNFSF13B, TNFSF15, TNFSF18, TNRC18, TNRC6B, TOB2, TOMM22, TOMM7, TOR1AIP1, TP53BP2, TP53INP1, TPCN1, TPI1, TPM1, TPM3, TPM4, TPP1, TPRG1, TRA2B, TRAF3, TRAF3IP3, TRAPPC1, TRAPPC2L, TREM2, TRIB1, TRIM13, TRIM14, TRIM22, TRIM33, TRIM38, TRIM56, TRIM65, TRIM69, TRMT10B, TRMT112, TSC22D2, TSPAN3, TSPAN7, TSPO, TSTD1, TTBK2, TTC14, TTC7B, TTLL7, TTPAL, TTYH3, TWF2, TWSG1, TXN, TXNDC17, TXNIP, TXNL4A, TXNRD1, TYMP, TYROBP, TYW5, U2AF1, UBA2, UBA52, UBA6, UBAC1, UBAC2, UBB, UBE2E1, UBE2J1, UBE2L6, UBL3, UBL5, UBN2, UCP2, UFC1, UGCG, UNC45A, UNC50, UQCR10, UQCR11, UQCRB, UQCRHL, UQCRQ, USF2, USP15, USP2, USP4, USP53, USP8, UST, UVRAG, VAMP8, VAPA, VASH1, VASP, VAT1, VEGFB, VEZF1, VIM, VMP1, VOPP1, VPS13C, VPS35, VPS53, VSIG4, WAC, WAS, WASF2, WDFY2, WDR11, WDR12, WDR74, WDR83OS, WDR91, WIPF3, WIPI1, WLS, WSB1, XAF1, XBP1, XIAP, XIRP1, XPO5, XRCC5, XYLT1, YBX1, YBX3, YIF1A, YIPF4, YIPF5, YPEL2, YTHDC2, YWHAH, YWHAZ, ZBP1, ZBTB16, ZBTB46, ZBTB7A, ZC3H12C, ZC3H7B, ZC3HAV1, ZCRB1, ZDHHC14, ZEB2, ZFAND3, ZFHX3, ZFP14, ZFP36, ZFP36L1, ZFP36L2, ZFX, ZFYVE16, ZHX2, ZKSCAN1, ZMYM2, ZMYND11, ZNF148, ZNF207, ZNF217, ZNF24, ZNF26, ZNF267, ZNF277, ZNF280D, ZNF281, ZNF302, ZNF347, ZNF431, ZNF438, ZNF445, ZNF451, ZNF517, ZNF518A, ZNF556, ZNF562, ZNF605, ZNF618, ZNF644, ZNF652, ZNF677, ZNF689, ZNF7, ZNF75A, ZNF766, ZNF791, ZNF800, ZNF804A, ZNF83, ZNF843, ZNF90, ZNF91, ZNHIT1, ZNRF2, ZRANB2, ZSWIM6, ZYX

Column: 401_2024_2775_MOESM2_ESM.xlsx-Microglia_Clusters-Unnamed_2
Genes (172): ABHD2, ACTR2, ALDOA, AP2S1, APBB1IP, ARAP1, ARGLU1, ASAH1, ATF4, ATP1A3, ATP1B1, ATP5MC2, ATP6V0C, ATP6V0D1, ATP6V1B2, AZIN1, CALM1, CALM3, CAMK2D, CCNI, CD47, CD81, CFL1, COX17, COX6A1, COX6B1, COX6C, COX7A2, COX8A, COXFA4, CST3, CTSD, DDOST, DDX17, DGKZ, DNAJA1, DPYSL2, EEF1B2, EEF1G, EID1, EIF1, EIF4A2, EIF5, EIF5A, ENC1, EVL, FKBP1A, FTH1, FXYD6, GABARAPL1, GABARAPL2, GATM, GLS, GLUL, GNAS, GNB1, GOLGA4, GOT1, GPM6A, GPX4, HINT1, HIVEP1, HLA-B, HMGCS1, HNRNPA2B1, HNRNPDL, HSBP1, HSP90AB1, HSPA1B, HSPA8, HSPB1, IDH2, IFI6, IFIT5, ISCU, ITM2B, ITM2C, KIF1B, LDHA, LDHB, LMBRD1, LMO4, LYST, MACF1, MAN1A1, MEF2C, MPHOSPH8, MYL6, NAMPT, NAP1L1, NCOA7, NDUFA13, NDUFB8, NDUFS5, NDUFS6, NEDD8, NENF, NFE2L2, NUDT3, NUTF2, PAFAH1B1, PDXK, PEBP1, PGK1, PIK3R1, PKM, PPDPF, PPIA, PPM1K, PRDX5, PRNP, RAB3IL1, RANBP1, RPL13, RPL14, RPL22, RPL24, RPL27, RPL34, RPL35A, RPL36, RPL37, RPL37A, RPL38, RPL41, RPL8, RPLP0, RPLP1, RPS12, RPS13, RPS14, RPS15, RPS18, RPS20, RPS21, RPS25, RPS27A, RPS28, RPS3, RPS3A, RPS4X, RPS4Y1, RPS6, RPS8, SARAF, SAT1, SERINC1, SIGLEC15, SIRPA, SNCA, SPINT2, SQSTM1, SRP14, SRSF5, SWAP70, TBCA, TBCB, TGOLN2, TMSB10, TMSB4X, TNFRSF21, TOMM7, TPM3, TSPAN7, UBA52, UQCRB, UQCRHL, VPS35, XRCC5, YWHAH, YWHAZ, ZFYVE16

Column: 401_2024_2775_MOESM2_ESM.xlsx-Microglia_Clusters-Unnamed_5
Genes (45): ABHD1, ADPGK, ANXA2, ATP5MG, BLOC1S1, BTN3A2, CCRL2, CD300A, CD37, COXFA4L3, DIAPH2, DIP2B, FBLIM1, FOSB, GK, GPN2, GRID2, HCK, HLA-DQA1, HMGCL, IFI35, IRF1, IVD, KCNJ5, MRC2, NACA2, NCK2, NEK6, NMNAT1, OLFML3, PDGFA, POLR2J3, PRKCH, PSME1, PSTPIP2, RALGAPA2, RGCC, SCIMP, SUCNR1, TMUB2, TOR1AIP1, XAF1, YBX3, YIF1A, ZNF7
